Gene lists read by software from the paper's tables and supplementary files (Rummagene). Names were converted to human gene symbols, whatever the organism studied; row order is not kept.

Genes (7): EGFR, EPCAM, GPC3, MSLN, MUC1, PMEL, TM4SF1
Column: cancers-15-04885.nxml--Gene_with_Highest_Tumor_Selectivity_Score_0_1
Caption: surface proteins they encode, and the families/classes of the respective proteins are shown in **Table 4**  Families/classes of the twenty surface proteins encoded by genes identified by our analysis as candidate CAR targetsTACSTD2DSG3CDH3SLC2A1DSC3PKP3COL17A1PTPRZ1MAGEA4FAT2CLCA2CHRM3SLC2A9CDH13HCAR2IGSF3PDPNLYPD3CD109SLC7A8

Genes (5): AFP, ERBB2, MUC16, PMEL, PSCA
Column: cancers-15-04885.nxml--Gene_with_Highest_HPA_Safety_Score_0_2

Genes (8): AFP, ALPP, CLDN18, ERBB2, GUCY2C, IL13RA2, MAGEA1, PMEL
Column: cancers-15-04885.nxml--Gene_with_Highest_TS_Safety_Score_0_10

Paper: PMC10571718
